Paper: PMC8882763
Source: Rummagene, which extracts columns of genes from supplementary tables. Genes are given as human symbols even where the study used another organism, and not in the table's order.

Column: Table1.XLSX-Contig_Expression_and_blast_hit-Unnamed_1
Caption: Click here for additional data file
Genes (8): C5, C6, C2, C3, C4A, C12orf57, C9, C7
